Paper: PMC10815168
Gene lists read by software from the paper's tables and supplementary files (Rummagene). Names were converted to human gene symbols, whatever the organism studied; row order is not kept.

Column: ijms-25-00869.nxml-Table_1-Targeted_Gene
Genes (7): CAMK2B, CAV1, ITSN1, ITSN2, NR3C2, SOCS2, WNK1
